Paper: PMC7837547
Gene lists read by software from the paper's tables and supplementary files (Rummagene). Names were converted to human gene symbols, whatever the organism studied; row order is not kept.

Column: pgpm-14-117.nxml--Gene
Caption: **Table 2**  List of Most Contributing PGx Markers to Each Linear Discriminant Function (LD1 and LD2) in DAPC for Nam and 1000 Genome Populations (Top) and for the Three Native American Populations of Brazil (Bottom)Native Americans of Brazil and populationsof 1000 Genomes ProjectCYP2A6CYP2E1CYP3A4GRIK4OPRM1SLCO1B1SOD2Three Native Americans populations of Brazil(KOA, ASU and KAY)ABCG2GSTP1NAT2UGT2B15
Genes (35): CYP3A4 ABCG2 SLCO1B1 OPRM1 ABCC2 TPMT UGT2B15 CYP2D6 CYP2E1 CYP2B6 MTHFR CYP2C19 NAT2 ADRB2 SLC22A1 CYP2C8 DRD2 COMT CYP2A6 CYP1A2 CYP4F2 VKORC1 DPYD CYP3A5 IFNL3 ABCB1 ANKK1 UGT1A1 SOD2 CYP2C9 APOE GRIK4 CRHR1 F5 GSTP1

Column: pgpm-14-117.nxml--Unnamed_0
Genes (11): ABCG2 GSTP1 SOD2 CYP2E1 SLCO1B1 OPRM1 NAT2 UGT2B15 GRIK4 CYP2A6 CYP3A4
